Paper: PMC7429792
Source: Rummagene, which extracts columns of genes from supplementary tables. Genes are given as human symbols even where the study used another organism, and not in the table's order.

Column: 40104_2020_487_MOESM3_ESM.xlsx-MSC_enriched_miRNA_target-NAME; 40104_2020_487_MOESM4_ESM.xlsx-miRNA_targets-Targets
Caption: diagrams showed that 18 miRNAs were enriched in SCs compared with germ cells (Fig. **3**)  Additional file 3. List of SC enriched or germ cell enriched miRNA targets
Genes (1734): INHBA, EIF3A, ZGPAT, CPA6, CUL3, SLC29A1, EIF2AK3, PROSER2, CTU2, MTDH, CDHR2, HGF, MMAB, TLR2, ZNF423, APBB2, CD47, PRMT8, VAT1, SCYL3, CRACR2A, SH3BGRL2, POP4, HOXB9, SMURF1, EIF2AK4, DPP7, TMEM139, ATP6V0D1, NFATC3, MIGA1, F3, IL2RB, SDCBP2, ITGA5, DPF1, JAG1, SPP1, SH3GL1, SYT12, NFE2, MLKL, G3BP1, IGFBPL1, SLC25A32, GNB1, LGMN, PLAA, NCALD, LMTK2, MRE11, ACAP2, CRTC3, STX1B, SLC5A1, NIPA2, QKI, DNAJC18, EVC, WSCD1, WIPI2, LDLRAP1, FAIM2, ZNF827, RNF14, RRBP1, TMA16, VPS51, CFTR, PRDX6, PISD, RIMOC1, ADM, GNG4, LGALS8, ALDH3A2, SLC6A11, SLC26A2, ZBTB7B, PSME1, YBEY, STAT3, HS3ST2, SPOCK3, EDEM3, TFB1M, SPNS2, YARS1, RSRC1, MBD1, FAM171A1, RAP2A, ARHGEF37, MAP6D1, TRPM2, PARK7, RIN2, SLC6A4, MED23, PINK1, TMED5, TCF23, CITED1, PITX2, TPCN1, SLC5A9, CLCC1, SLC2A7, ELL, ZBTB16, SNAPIN, SLC6A9, UBE2T, USP13, CYB5B, NDOR1, SETD5, KLF12, IMPDH2, ANXA13, NSMF, CEP83, SYNE3, LBP, F10, FHL2, CISH, HNRNPLL, PTPN11, CDC25A, HTD2, TK1, PPM1A, NFASC, CLXN, YIPF2, NUAK2, VSTM2B, IMMT, PRPF19, ADGRG3, GMEB2, DLST, TRIM29, PLEKHA8, SNCB, TMEM63A, CARD10, KCNC3, MUTYH, UBE2E1, GTF3A, TPP2, LONRF1, COMTD1, TRAF6, PHPT1, CARD11, EEF2K, BDH2, QSOX2, PDLIM5, CNOT8, MGLL, RND1, ABHD1, CDC42EP1, SAMD4A, ITIH5, FTSJ3, RNF150, ELAVL1, TECR, GRM1, RPL6, EPHA2, FUT7, DLL4, COMMD7, AGO2, IL7, DERL1, ADGRL1, DGKE, CRNN, KRT8, PLA2G10, DBR1, ARHGEF19, MCF2, FOXRED2, KIF3C, ACSF3, NEK10, POLD2, SHISA5, TLN1, SEMA4B, NEUROD2, CCDC184, POLR3A, XPC, HMGN5, RAP1GAP, ST8SIA5, SCAMP1, SCNN1A, ORC2, FGF6, ARHGEF6, ZNF2, FCER2, RASD2, NRF1, DNALI1, CEP192, RALGDS, VEGFC, RAB14, DCLK1, RETSAT, NPR1, SPATA6, PDZK1, LAMC1, MINPP1, NAPG, PRPF31, ZDHHC3, KDM5C, TMEM175, PLK3, HLTF, PSD2, GFRA2, PIK3IP1, ZNF35, RMI2, CDC6, NAP1L1, NCBP2, STK35, SLC7A1, CPXM2, COX10, HAPLN3, CFP, CPN2, KIAA0753, EPHA1, IFT122, RAB4A, ACKR5, ADAM22, PCSK2, DAZAP2, ARAP2, RPRD2, CMYA5, SFPQ, NSD2, NR1H2, DDX31, NADSYN1, ZNF473, MED12L, ROBO3, ARNT, FOXA1, ZNF445, KCTD13, CCDC77, RALGAPA2, SKAP1, ACP5, GRM2, DDX59, THEM6, ABLIM3, HHATL, OSTM1, CHUK, SLC5A12, CNPY3, SMYD4, KLHL22, LRRTM3, NUDT21, PTDSS2, ALDH9A1, TUBB, NEURL1, MTHFR, FAM120B, NR1I2, UBE2J1, PAX5, SLC35C1, PTTG1IP, TSLIG1, RAI1, HIF1AN, DDR1, ARRB1, IL4R, IRX3, TAF7L, MRPL55, PGP, BNIP1, MYT1L, GATAD2B, TCF21, THBS2, CCM2, DESI2, CCDC97, SORL1, PTCH1, NDFIP1, TMEM185B, GHRHR, GATA6, RASL12, TMED1, MTPAP, CLDN2, CCL11, ARHGEF10L, ATG9A, SCAF11, ERC1, RGS8, CSTF2, CHST11, FMO5, APP, HSPA8, DLG2, ANK1, ARL10, SYT2, C1orf21, LBR, NAT9, SSR1, OXA1L, YY1, FHIP1A, TBPL1, MPND, CLIC4, FMNL1, IDE, ZKSCAN5, HMGXB3, SNX29, RAPGEF3, PLS3, HYAL3, CCDC127, WWC3, ZNF341, KCNG1, NCOA5, BCAS4, PPP1R7, SGK2, TOM1, UBE2K, OSBPL2, SLC4A8, LYPD1, CEP104, MLLT10, ZNF784, TNFSF13, PURG, GNLY, SACS, SEC22C, RORC, FOXF1, LMOD2, ADORA1, S100G, GPX2, SNAP23, FBF1, SRSF6, MRPS11, ZFYVE19, CST3, DIMT1, PEX11A, CRP, NFIX, HSPBAP1, CDC42BPA, NOL7, PPP1CC, RAB29, DQX1, RHBG, CRTAM, AIMP1, MKNK2, ARID5A, PCYT1B, CAMSAP3, IRX2, ATXN7L1, NMRK1, ABHD14B, HCRTR1, MXRA7, TMEM51, TCF3, UPP2, NXNL1, TOR1A, TNN, SH3BP2, PICALM, TAF1B, TMEM179, JADE2, IQSEC3, KANSL3, ARHGAP35, TNIP3, CD72, MTOR, AMBRA1, PTPRA, IL12B, C2CD2L, STT3B, PHF6, SCMH1, SEC61G, CDC45, ILKAP, NEIL2, ALKBH3, BRMS1L, NCLN, UGT8, CD79A, TTC4, GGA3, CCDC51, HGS, GADD45B, RBP5, BDKRB2, RAVER1, ARPC1A, KPNA5, ITGB8, PGAP6, CHP2, GBX2, TNFRSF1A, MATCAP2, B3GNT9, HCLS1, TLCD3A, CD200, MCU, SULT4A1, TSTD2, SLC25A46, LANCL2, LARP6, MAEA, RNF4, SMC2, IFT88, PRADC1, ACTR8, TRPM7, ELOVL1, PAPSS2, TNPO3, NUP210, GGCX, SYT4, DAB1, ZFC3H1, SLC7A6OS, SLC25A11, SAE1, OTC, ABCD2, SORCS2, DGAT1, UQCC2, MST1R, TAF5L, GNPDA1, ALPK3, ZHX3, GSTA1, DOT1L, PCARE, H1-4, POR, PLEKHG3, IFNGR1, FOXN1, RAD54L, PLCH2, ANTKMT, HUS1, PEF1, QRICH1, AKAP3, IL21R, CD3D, SGSM1, LPIN2, MAPK1IP1L, PSMC3, IPO7, LMBR1L, YEATS2, MYD88, FAM222A, IFITM3, VPS72, ELMO2, SEMA6C, ZC3H7A, MARCO, ZNF558, PTK2B, TFE3, DCK, CPNE5, LAMTOR3, AIDA, THTPA, EMCN, BMP1, IMPACT, ODF2, DBT, UBR1, CDKN2B, RNF122, ENTPD8, CEP44, RWDD2A, GLIPR2, FOXP1, ALG11, CRTAP, RBL2, AKIP1, LMNB2, DRC4, POMT2, CDC42, HHLA2, GDF10, MAP1LC3B, AQP4, PDRG1, NDST3, XTBD1, HDHD2, CERS4, KCNJ5, ASH2L, RPL32, FBXO30, ECHDC3, RPS6KL1, CMPK2, C1QL2, MRPL9, FCHSD1, CFAP45, PHTF1, CHST13, LRSAM1, ITGB2, RNF149, TRIM62, CCT7, NCOA4, USF3, MBLAC2, WNT2, SRARP, ITGB5, DPH5, SASH3, CHL1, GNAI2, TMEM134, MYF6, SYNGR1, NUBPL, RRP36, LDLRAD4, EFCC1, SNAP29, C5orf24, TIA1, PCMTD1, ZSWIM7, ACOT13, RAB38, SHKBP1, AP1M1, C8orf88, SLC6A19, SDCBP, YOD1, DENND1B, EIF3I, ARID1A, CHD3, M6PR, CDC7, SMAD5, MAPRE2, TMEM135, LRP2BP, ACTN4, CDK4, SLC39A10, UQCRC1, TMPRSS13, TMOD1, FGD1, FNIP1, LIPC, ACOXL, BOK, WHR1, TNFSF12, IDO1, ABCG1, TMEM53, DDO, RC3H1, TRAPPC14, ARHGEF25, DNASE1L3, RASSF4, TICAM2, PIK3C2B, ALKBH5, PPIC, NDNF, CKS1B, GNMT, NHERF4, SLC16A5, PIGT, EIF3B, BDH1, PAK3, IRF4, SMC1A, GBA1, SPATA2, NR4A1, ZNF207, NHEJ1, TMEM88, COPS7B, CLN6, ENTPD5, ST8SIA2, TMEM61, KCNJ10, C2orf69, MAP1S, SATB2, SLC36A1, COG3, SYN1, SFT2D2, ADAMTS2, RAB31, ALDH7A1, DCTN5, IPO8, SHROOM3, SRL, PSMB3, NAA60, CREBRF, FTO, RELL2, MICU1, SIT1, CSGALNACT2, FLT3, STEAP3, USP6NL, SLC9A7, DNAI3, SBF1, GBX1, CCDC158, KANSL2, CAVIN1, ADAMTS1, CLEC16A, MTFR1, CTDSPL2, TTF2, RBBP8NL, ITGBL1, UEVLD, WRAP73, PKP1, CSF1R, EMC7, RBM23, KIZ, PEX11G, BUD13, FAF1, ZCCHC24, TRIM46, SACK1G, HLA-DOB, GTPBP1, ATF7IP2, MAVS, GRAP2, PFKFB1, SLC1A3, EIF4G1, RBM39, PTPRD, WLS, RAB26, ANKRD39, GPATCH3, ABLIM2, ZNF12, TAF3, ACBD4, LRP11, HYAL1, HSPA12B, MREG, TP53I3, HAGHL, FOCAD, DTYMK, RAX2, SMARCB1, AURKC, EEF1D, CDHR1, MMP8, SPTLC2, NUB1, CHKB, CLDND1, MFAP3L, TMEM263, LRCH3, ACLY, RCC1, MBNL1, CD44, SLC38A3, GDPD5, ENOX2, GNG2, ARHGAP9, TBC1D25, PDGFA, TNFRSF19, DCAF6, CNN1, JHY, THOC3, RNF169, RUSF1, MAN1A2, CYB561D1, CD8A, SCO1, ZFTRAF1, PPP2R5C, TMEM252, CDC20, ARMCX5, SNAI1, IVNS1ABP, ESRP1, FYRD1, ANO3, NCOA2, WDR75, C5AR1, ADAMTSL2, ABCC5, RAB43, VPS16, NAP1L4, CACNA2D3, ARHGAP20, HABP4, CCDC92, DNPEP, LETM2, RRN3, PFKFB3, NUDT16L1, EFR3B, IAH1, PCYT1A, SGMS1, PECR, SYPL2, CDCA7, ASIC3, CLEC11A, PRSS12, CHRNA6, CLCN1, SLC6A8, CHTOP, CCDC59, PLEKHD1, GPR132, IKBKG, PLEKHA7, KCTD6, NDUFV3, JMJD6, RB1, PGM2L1, METTL24, GRIN3A, CNOT6L, UBASH3A, A4GNT, LDHD, MAP1LC3C, PLCXD2, EPN3, TIGAR, TNNC1, KDM4A, TCTA, PTGIR, OSGIN1, MAPKAPK3, ARAP3, DHX57, PIP5K1C, HIPK3, CMTM5, FRK, PMPCA, RNF44, ATP1A3, AAR2, TRMT9B, CCND1, BET1L, ST6GALNAC1, NGB, HNF4A, LRRC32, A1CF, CAPZA2, USF2, SLC10A5, ZC3H12D, ITPRIPL1, GPR68, PTP4A3, TTC7B, NALCN, GHSR, MLLT1, MRPL4, EDAR, PPM1J, UBAP2L, TNMD, XPO7, SLC2A8, ADAMDEC1, LMAN2L, EVL, CIRBP, FSD1L, SREBF1, MSI1, MARK2, SOAT2, CDYL2, RRP7A, CCDC69, TRPV5, PAXX, CSAD, STX3, SLC37A2, RPAIN, GCNT7, MLLT6, FBXO7, COX6A1, ANKRD53, DUSP3, ZNF516, SLC24A4, GLYR1, L2HGDH, FGF12, TMEM94, MAP3K3, SPTSSB, IFIH1, NKIRAS2, ATXN1L, ASPG, SFXN1, SKAP2, C15orf62, TMEM125, MAP2K1, DNAJB2, BAG1, TEAD2, FNBP1L, CPSF6, KLRB1, RUBCNL, EPCAM, URB2, MANSC4, PDE7B, MAP7D2, HOXD13, ZBTB43, CASKIN2, PLLP, ABHD2, TMEM186, SV2A, C14orf132, DHX15, TMEM184A, FCSK, ACAP3, POLDIP3, ANKRD40, FAAP100, SCNN1G, TRO, BABAM2, AKAP8, GIT2, RASSF7, PALB2, RNF145, CGNL1, PTGIS, ETV6, BGN, FRZB, MSH6, PTGES2, RBBP5, CBLC, RBM41, PHC3, PSMC3IP, HDAC8, PTPDC1, SNX12, SLC7A9, ANKRD35, ZMAT3, SLC12A6, CFLAR, PFN1, TTC38, VEGFB, DDX47, DNAJC5, CR2, CADM3, NUDT3, DLG1, ACSF2, ELF4, AXIN2, CSF2, ASS1, PTPN3, CDC42EP2, MLEC, CCN6, ITPRID2, ATP13A3, PNKP, TMC8, ZNF142, ZNF250, PSMD13, MAP2K3, RBM11, DUSP7, ATP6V1E1, NAALADL1, H6PD, TBCE, ASAP2, TPPP3, GRAMD1B, EXOC2, ZGRF1, C1orf115, DORIP1, FAM76A, STRIP2, ECHDC1, ABCB8, MIER3, RHOBTB2, PPP1R14B, CELSR1, MIP, DEPDC5, PSEN2, WDR20, TPGS1, C2CD5, AP3M2, MNS1, GPD1L, ZSWIM1, MGAT3, SLC60A2, NBEAL2, IGFBP5, USP12, ZSCAN20, NFXL1, CNTN2, EHD3, TLE4, NOS3, CELF1, ARL6, TRAM1L1, RASGEF1A, EXD3, ZNF646, GNL3L, EMX1, CEPT1, PTBP3, MAP4K4, SSPN, DLGAP5, MPZL1, IQSEC1, SUDS3, MCM2, PSEN1, FBXO31, COX18, GATAD2A, DAPK3, GPR152, CA7, RTN1, SYVN1, HIVEP2, EIF4B, CHORDC1, ZFYVE27, GLMP, TMTC4, PKLR, ANAPC4, GIT1, CTDSP2, LUZP1, AXIN1, CNP, DOCK7, MTSS1, CUL5, SIPA1L1, AGFG2, NUP155, BCKDK, AVL9, KCNT1, COG1, SLC6A1, SPRY3, ATG2A, WWP1, EBI3, LOXL3, TEKT1, SMCR8, NFATC1, SPDEF, DPM1, RGS10, TCIRG1, PIMREG, YAF2, FADS2, TSPAN14, CABIN1, PHOX2B, SULT2A1, CCNB3, SLC16A4, OPA3, ZFAND3, EPB41, EZH2, GP2, NOL4L, UPK3A, TMEM167B, PIGO, PTPN1, FAM53B, GPR83, SLC66A3, SLC25A23, CD74, MRO, GSG1L, MAPK3, CBX2, NEFL, PIK3CD, SP110, MSI2, APOM, DNM2, RALBP1, RABEP2, SNX19, CRISPLD2, FCHO1, PIK3C3, ELK4, LSM14B, KEAP1, CREB3L2, HJURP, SLC17A7, SSH3, ATRN, ABCF1, INSL5, MINK1, CYP4B1, MLXIP, LGI3, AGO3, DR1, ICA1L, FBXO21, FGF1, ZNF275, MXD1, TNPO1, PPWD1, EPHB3, ANKRD13A, VIPR1, SLC35E3, FLVCR1, TNNI1, PIAS4, NUAK1, PMF1, PHETA2, ASPHD2, DMPK, DDIT4, BTN1A1, IL27RA, SPIRE2, ZNF507, PRPS1, TSPAN19, EGFL7, MTHFD1, NUP54, HGFAC, CCDC117, ADO, PPARD, UBE3A, HYOU1, RIPPLY1, VEPH1, ROS1, GIPC3, STRIP1, PITPNM3, INSYN2B, SLFN14, MAFG, OSBPL8, GFM1, SPOUT1, SLC43A1, CWF19L2, GPR108, GORASP2, YBX1, RTKN, IQSEC2, GNAO1, MLC1, MTFR1L, NECTIN1, SLC26A9, ADRA1A, CD3E, RCCD1, MYCT1, COA7, CDHR5, DCBLD2, NDUFB11, SLC7A10, KLK14, MAD1L1, EXOC7, FBXL3, BCL2L1, RHOA, MANBA, TOB2, PDPK1, NFYA, CHRNE, GCNT4, RTN4IP1, MTREX, CLRN3, ICMT, ACER1, MELK, SYT7, GGN, FURIN, NCAPG, GPR63, BMS1, AP5Z1, KCNK5, RNF114, STK32B, MIMS2, GLT1D1, LRRC8A, CCDC50, CCAR1, PPP1R12B, CHST15, RPH3AL, PRPF6, TSSK4, ATG13, POLR3C, JAKMIP2, SEMA5B, TAF11, HCN3, PAXIP1, DDX25, MAP4K2, MGAT5, CENPE, PAXBP1, PPP1R12C, FAM8A1, KDSR, ATG12, ABCA3, SLC17A5, TMF1, VASH2, PCED1A, GIPC1, POMGNT1, CWC15, CNR2, CDH24, ADAM2, TSN, PTPRH, SRF, PDCD1LG2, PFKFB4, RAB8B, GRWD1, VWF, CCDC62, LMNA, PLCG2, TMEM184C, SLC9A9, SKP2, DTX4, ANKRD52, SCARF2, SLC16A9, MYPN, ZFR2, SERAC1, SCCPDH, POLR1G, TUBA4A, SNAI2, ME1, FRMD6, RIMS3, NAGLU, UBL4A, STRADA, MYO1D, TTLL9, ZNF197, GPR17, CCR7, PLAC8, PIK3R6, PLVAP, KAT5, SUMF2, COX5B, XYLT2, ARHGAP1, THRB, RUVBL2, ZIC3, CACUL1, MLXIPL, OCRL, EIF4E2, MCHR1, ROM1, VSTM2A, SLC25A22, CYP19A1, CMKLR2, B3GALT5, FARSA, NECAP2, PPP2R3B, ZNF671, TINF2, CDC5L, UBE2Z, COL8A2, ASMTL, ADGRG1, CCNB2, VAPA, DPYSL3, DGKZ, NAV3, RAB3A, CHPF2, ARHGAP26, MYH7B, OLFM2, TRIM28, DSP, DYRK1A, MRPL18, FAM163B, ANGPTL4, PAN2, SMARCD1, CCNH, SULT1C3, NOS1AP, MIF4GD, STXBP5, MAPK11, ABHD12, SINHCAF, SMAD2, TRMT61A, EDA, STAB1, OSGEPL1, PI4KA, GLOD5, UQCC4, P3H1, LYPD5, UBTD1, ASB13, METTL18, HAPSTR1, TIMP4, NKAIN4, PPP2R5B, HPN, PDIA6, CHD2, ENDOV, SEC63, GSTO2, TRAF3, FOSL1, NSFL1C, MFSD11, SNX10, OTOP3, SUGT1, DDX6, ACVR1B, TSC22D1, WBP1L, NAPSA, WDR31, KIT, PGAP1, DGKD, TMC6, OTUD3, WDR82, EYA2, CREBL2, STN1, C1RL, DYRK2, MED7, RALGAPB, CRAT, ARMH4, KLF16, UTP18, MPZL3, TPD52L2, DDX11, PRKAA2, LIMD2, TLE2, OGFOD2, RGS6, LRRC31, CXorf38, HVCN1, MSTN, TOPORS, POLL, CD247, ELAC2, LRRC24, VIPR2, ID1, ZNF862, CDK9, NELFCD, EVI5L, MGAT1, COL14A1, NUMBL, SLC35B4, MTMR3, KAZALD1, FLRT1, NRN1, PLEKHM1, TADA2A, PRDM1, SEC24C, PHF5A, TICRR, C11orf87, MTRF1, KPNA4, ZDHHC20, COG5, DGCR2, TEAD4, ETV5, NIPAL4, SRPK3, PEX5, SIN3A, POFUT3, RNF13, SLC16A12, KLHL30, CCDC47, VWA5B1, TTC13, PSMC5, CHLSN, GSTA4, CFAP276, BCL11A, SETD4, USP3, PRMT2IP, PIP4P2, PDE4D, FAM114A1, KIF13A, KIF2C, EPB41L5, NEU3, ARMH3, HM13, ZNF526, RLBP1, NUCKS1, FLYWCH1, APOA5, EFCAB8, DNAJB4, XPR1, RNF38, MAPT, ANKRD44, BYSL, ATG14, ADGRG5, UBA7, MAK16, CFAP91, RIPK3, TMEM42, IHH, PER1, FBXL16, UBLCP1, TNFAIP1, DAPK2, ITGA3, PPP2CA, TAOK2, RIC3, GLTPD2, IQCK, ZNF84, OVOL1, GRPR, NDRG4, BARHL2, MRGPRF, ELP4, CAMK1G, PRKCE, ENTPD6, ARF3, EIF2S2, PDCD11, TMPO, TMEM178A, WRN, KANSL1, LPIN1, TBC1D10C, FAM169A, CD1E, CD52, HPSE, FAM168A, PAFAH1B3, CALCRL, TUB, SCUBE3, ANKRA2, HEPH, GGT5, SPART, CTNS, NMT1, ZC3H7B, TMEM144, VPS53, NDUFS7, GFOD1, SPHK1, NAA15, INVS, DUSP5, FAM124A, TENT4A, COMMD6, MS4A7, TESPA1, FOSL2, PRSS53, SECISBP2, UBE2L6, MMP14, GOLIM4, EPGN, POLR3E, ZNF512B, DEGS2, CCP110, TCAP, STX12, UNC5A, NIF3L1, PARP8, ABTB2, PNPO, HMG20B, VPS26B, TMEM164, ARHGEF5, CYS1, ASTN1, IL17RB, ABI1, AQP3, TXNDC17, ARFGAP2, TOMM20, SPRY4, B3GNT7, STX6, PSME4, HMOX1, LITAF, TMEM268, RBM47, HADH, SLC46A2, LCA5, HLX, KDM4C, PNRC1, PLEKHO1, DRG2, FBXO2, ACOX1, FCHSD2, PPP2R3A, SIAH1, BAHD1, SRSF4, SNTG1, SFXN2, SUSD2, TLK2, NOA1, CDS2, PTGER1, OPCML, CCDC9B, RUNX1, FASTK, DCLK2, PTGDS, NUDT17, DNMT3B, CYTIP, RRP1B, NIBAN1, PCK1, IMPDH1, SPON2, DEPDC4, C19orf44, TUBB6, SLC25A34, AZU1, SPSB3, CREB5, RBMX, SLC38A2, KBTBD6, GOSR1, MTRES1, PSMC4, GCM1, SLC30A6, DOCK3, TTYH2, SARDH, FCGR1A, CYGB, HMGCR, FARS2, VANGL1, PMEPA1, PAPOLG, CHURC1, PSMD2, AGPAT2, YTHDF2, LZTS1, TAC4, SGSM2, APOBEC3B, VPS37C, RFC5, LENG8, TBC1D2B, AMOTL2, TRABD2B, ATP5PB, MYMK, MGRN1, AMER1, XXYLT1, SLC52A3, MBOAT1, NKAPD1, KRT80, HSF1, ARIH1

Column: 40104_2020_487_MOESM3_ESM.xlsx-germ_cell_enriched_miRNA_target-NAME
Caption: diagrams showed that 18 miRNAs were enriched in SCs compared with germ cells (Fig. **3**)  Additional file 3. List of SC enriched or germ cell enriched miRNA targets
Genes (1413): ARHGDIB, ATXN1, SNF8, CHD2, DPP8, ASB15, SERPINE3, AP2A2, STAT1, SCYL2, PDLIM3, LATS2, NPC2, PLAAT1, SLC43A2, ALKBH2, REPS2, RIOK1, RANBP1, ARIH2, CAMKV, ARL6, SLC66A3, SESN3, ATF7IP, MPHOSPH8, TMEM120B, SPRING1, HOXA5, SMG7, DTX4, DDX17, LRRC1, IFIT1, KCNA6, GSTZ1, GRK5, GRAMD1B, NUTF2, DDIT4L, HMGXB4, DCAF12, APPL1, MALT1, NCAPH2, CDS2, RGS8, MLPH, ATXN7, SLC26A6, MDGA1, CRKL, RPS6KC1, DIP2C, SERPINB6, VPS50, MGAT5, STK39, ACAT2, CALB2, PTPRZ1, TMCO1, PPP2R3B, TNPO2, MLLT6, GPR37L1, CABLES2, HNRNPU, REPIN1, ACTN2, USHBP1, RFC5, SLC25A53, ARRDC4, MTFR1, TOP3A, TRPM6, DLC1, CLCA2, IFITM3, MRPL48, B3GNT7, GAL3ST1, ZNF507, ARMC8, AMIGO1, KY, ATPSCKMT, ADGRF1, IRGQ, ITPK1, MAML2, SOAT2, ALG14, EPHB6, ZC3H8, ANTXR1, TFB1M, MINK1, MFAP1, COL8A2, NIF3L1, MRPS28, BRAF, PRKAR1A, AVPI1, NIPA2, RBM11, FAM171A2, DTNB, MRPL18, RASL12, MBOAT7, WDR24, BHMT2, SEC31B, RNF8, SPSB1, LGI3, DYDC1, PRMT8, FOXP1, TMPRSS11E, IP6K1, RCSD1, UBE2D3, GGPS1, GLRA2, MRPL49, PI15, TMEM170B, SRPRB, ALPK3, CHST10, NUP210, CALCR, ADM5, AASDH, RUNX3, ZCCHC24, RBCK1, EXTL3, RAPGEF5, SGCE, IARS2, EDNRB, SLC2A2, VWF, MYL4, GSPT2, SLA2, NUP88, NSFL1C, DPT, CEP120, SNX18, SUPT4H1, SFXN4, MLXIPL, GPX7, TNFRSF17, RAB19, GRHL3, RASA3, CDC6, POLR3E, GSTO2, OTULIN, NUP58, ZNF394, SCARB2, MAP1S, CNNM3, FILIP1, EFS, INPP5E, ZSWIM7, GP2, RGL2, NEBL, DGKE, SH2D3A, SLC35F2, DPF1, TRAPPC4, UNC119B, TRIM36, HABP4, KIF2A, TMEM185B, PARP14, ATP13A3, RAB11FIP2, MTMR14, MAPK9, PIK3R5, HLA-DOB, RAC2, FLT3, KICS2, NR1I3, MCEE, HIPK3, NACC2, SGCA, MED7, TEAD4, ZKSCAN1, CMAS, TMPRSS13, RAB23, RANGRF, SBK3, SGTA, NAB2, CCT7, SYVN1, EIF4G1, MUC15, DAAM1, NOA1, SLC6A19, COMMD10, TMEM52, ERI1, BMP10, CD70, MOB3C, PEX12, ZNF205, MLF2, PPP1R8, PDGFD, NR2E1, MMP20, TOMM40L, CEP89, TIGIT, IL27RA, PNOC, ARHGAP12, ARHGAP17, PLCG2, CNP, ASPHD2, ABCD2, SPA17, PTPN4, TLCD1, POLR1F, HAUS2, TNFSF12, DDR1, SYTL4, POLR1B, KLHL12, ERGIC1, TTC7A, E2F3, ABCB6, RHBDD2, TESPA1, IFFO1, TBC1D30, KDM2A, ARL4D, YRDC, ELOVL1, MYBBP1A, COPG2, PPP2R2C, TRAM1L1, MSL2, LGALS1, SYT1, CUL4A, TLCD5, SLC30A5, ATP11C, IDUA, FBP1, EDC3, ADIPOR2, POLR3B, GNL2, SASH3, CSTF1, KANK2, SLC16A2, FBXO6, EARS2, KRT23, ATXN1L, ESRRB, MAP3K13, CLDN1, HIF1AN, RPUSD3, CSNK1G1, RDX, ALG11, OTUD5, GATA3, NR1H2, MGLL, LONRF2, HSPA12B, DHRS7, CD1D, CCNT1, ADAMTS5, PLEKHA2, VIPR2, KDELR2, DNAJC18, ZDHHC20, ATF3, CATSPER4, ANAPC1, SLC26A2, HARS2, PDGFRB, PPARGC1B, ATP6AP2, HLF, BTBD3, ASB5, EXOSC4, CCNH, THBS2, RARB, NDE1, RBKS, NUCB1, WDR33, GOLM2, MAN2A2, IKZF5, PDE5A, ARNT2, BTG2, TRIM37, CNTN1, SUGT1, RNFT2, TREM1, PSD2, CENPQ, TRAT1, CDK18, FAR2, TMEM254, HOXA13, SETD5, YAE1, NDUFV3, INTS11, ZNF304, COL13A1, CLIC4, MXRA7, EDAR, FBLN5, ABCD1, LMAN2L, BST2, HOXD8, FAM124A, SLC5A3, CAMLG, DLGAP4, UHRF2, SETD7, XPOT, IL26, FAM120B, DAB1, FLT1, KLHL30, GIGYF1, RAB6B, DDX31, CCDC69, TMEM26, PRKAB2, STAMBP, MS4A10, RICTOR, GPHN, ETV6, UBE2T, SRSF12, TIA1, ANKRD28, HMGN2, FAM13B, FASTKD3, TEFM, UGCG, CCNB3, FCHSD1, PRKG1, SRRM1, EXD3, PLD5, TPM2, PAFAH1B2, WT1, APOC4, WIPI1, GRK6, RFXANK, FABP3, IL2, ATE1, NSMF, HPD, FANCD2, AMIGO3, TJP2, TMED4, PTGES2, AP1M2, CD2, PALM2AKAP2, OGA, ERAP2, RASGEF1A, ZGRF1, OSCP1, BSDC1, NTF3, DNM2, ARVCF, SACK1H, NASP, FCRLA, ARRB1, RUVBL1, NRAS, SEMA4D, ENTPD5, PHB2, SYDE1, JMJD6, THAP1, SPATA20, RELA, MAEA, KCNE4, U2SURP, ZNF609, CD81, TBC1D2B, CDC37L1, TMEM129, MAIP1, GLIS2, SLC35D2, TOR1AIP2, EZR, SMPDL3A, C7orf25, CHMP4C, KRI1, KPNB1, A1CF, ATG2B, SLC14A1, LLGL1, SUN2, SP7, TMEM201, STAB1, TCEAL7, EFR3A, BNIP3L, SLC7A11, ZBTB49, GALNT5, MTMR8, LRMDA, UBTD1, KIF13A, CAPSL, TNFRSF12A, IDE, GATM, MRPL55, GLTP, NHLRC2, CPNE3, ABHD12, STN1, CACNB1, DNAJA4, PAPSS2, CLMP, ONECUT2, ALDH1A2, BIRC5, TCF12, TRAF1, KIF3C, UPK3A, AVL9, CHRM2, LIPN, FASLG, PDYN, TPP2, ZNF276, GFRA1, UROC1, ELL, DOCK8, FLI1, SMARCA5, CCL11, PLEKHA8, AKT2, PRND, MMAB, CRAT, ALAS2, DENND10, HSH2D, CTDSP1, ATCAY, ANKRA2, PEX11G, APOA1, WAS, PDIA6, PADI1, ABHD14B, TNFRSF1A, TTC38, ETFDH, FAIM2, SRC, KLF7, ANXA1, OGFOD2, GTF3C5, ICE2, GULP1, SOWAHA, ADAM23, FAM149B1, COL8A1, CASP10, ELK4, TNFRSF1B, FRMD8, PITX2, EIF3A, MEST, GDNF, SKIC2, PRMT5, IFT140, SYNRG, NHLRC3, CCR9, STIP1, SNAI2, POLDIP2, RGS14, THAP7, MMP28, SYT14, COIL, PHYHIP, HTR2A, C1QTNF6, PDCD4, MAGED1, MPND, ODF2L, NR1D1, SAP30L, PCSK6, ANKRD29, CDX2, ZCCHC17, NAT14, GGT7, WDR12, ATG7, ANKRD16, MASP1, ZNF182, NUDT3, ACVRL1, APLNR, POMGNT1, XKR6, GRAP2, ABI2, BCL11A, CYB561D1, PPP1R11, ZFR2, VXN, KIRREL1, PTPRB, PTPN11, OCLN, RRAS, AGER, NQO1, SRPRA, C18orf54, FHL5, PHF21A, NPC1L1, KPNA1, FKBP5, STMN2, DNAJB14, PDE9A, C4BPA, FOXN2, ELOVL2, EML4, IPO8, ZNF502, NOC2L, PSMB4, SLC25A36, CYB5D2, STX6, VAPA, CUL1, BCL2L1, AFF1, KLRK1, STOML2, GGA2, VIM, PIK3CD, PRM2, PTBP3, MAP3K20, ZNF227, RAD54L, PDLIM4, CAT, TSPO2, MACIR, GTSF1, CXCR4, DNMT3B, NOC4L, STX12, EPS8L3, SLC1A2, KCNMB1, ACADS, GTF2F2, C1QA, COMMD3, ZBTB43, GPR83, TMLHE, RGS20, SGSM2, TMPRSS15, IFTAP, AP1M1, KRT8, PTDSS2, CPT1A, AARS2, CKMT2, KCNC3, ANGPTL5, QSOX2, THAP6, NDUFB10, DPCD, DAB2, PSMC6, ZNF558, GPA33, RPSA, SFXN2, NOVA1, EEIG2, CCN4, ELF5, MGMT, SEC61G, CTDSP2, TMEM163, NTRK2, KCNH4, AGAP2, FANCL, TBL2, TIMP4, FAM76A, TUBB2B, HYCC2, CAMKMT, CRK, RIC8B, FKBP2, CYLD, PPP1R3E, CAVIN2, CA12, DAO, KANSL3, HSPA12A, SLC6A6, STXBP5, COMMD6, NEURL1, IL10RB, ASF1B, TFB2M, BAZ2A, LYG2, NACC1, BRD3, GPCPD1, NHEJ1, ADORA2B, LMNA, KCTD6, ST3GAL1, PPIF, S100A12, STOM, HPCAL4, CLSTN3, CEP97, DUSP2, FOXA1, TAF1A, ARF6, ZNF76, LPAR6, KBTBD13, G3BP1, MRPS7, SLC51A, RAB3IP, CDIP1, TTC23, LARP4, TNFSF9, DIAPH2, FOXO3, AGAP3, PLEKHF2, NT5E, IPO11, MAPK1IP1L, ESM1, ICAM2, CDK12, PSMC3, PTAR1, PAK2, DLX1, UBA7, EFNB2, NIM1K, CACNB4, STC2, PRKCSH, ADGRB2, PRKCH, CNIH1, APP, PML, RELCH, PRMT2IP, LMO7, ATP1B1, KLHL22, PHF5A, EDEM1, CAPN1, FARSA, TLE1, SYTL5, NARS2, UBXN10, CHD1L, IGFBP5, SUV39H1, GNAI1, SHKBP1, TMEM33, THSD4, LRRFIP2, ERCC1, DNAJC6, KLF3, EFCAB8, KCNC2, CNOT6L, THOC6, CYP1A1, NKX2-2, GRM7, NOL6, C1QC, UGGT1, TFDP2, SFXN5, BMP3, PRR15, MSN, FMO5, DNAJC16, ELK3, ESRP2, FAM114A2, LURAP1, MGAT5B, GABRA5, DR1, SORL1, LAMC1, DLD, TNFSF13, RPUSD1, MTG2, CPT1C, ADCYAP1R1, HSD17B4, TOMM34, SREBF1, HSPB6, ZNF319, INIP, ASXL2, SNTG1, PCED1A, SLC2A10, ALOX15B, MLLT10, KLHL18, USP45, RPAIN, CLDN18, SBNO1, JMJD8, MYT1L, BRS3, ADAMTSL1, GHSR, PRRX1, PYGM, NDFIP2, RNF25, LRRC47, IL12RB2, TSPAN6, GABRB2, PIK3R4, UAP1, CEBPZ, FHIP1A, CHEK2, MTMR9, TRAM2, SLC30A10, VTI1B, DCSTAMP, EFHD1, DSP, CFAP221, IFT38, PARP16, MPZ, ZBTB20, OXNAD1, FGFR1, EIF2AK2, SERPINB7, ZFAND5, TMX4, KEAP1, YTHDF3, ACKR2, METTL13, LSAMP, ZNF449, MYORG, RIC1, RER1, SMPD3, LRP3, D2HGDH, DPYSL5, TSPAN18, KCNS2, NMI, C18orf32, ADAMTS4, MSI1, RALGAPA2, RNF13, CNTNAP1, CCDC158, LZTS3, MSX1, LYPD6, TMC7, SYNC, SNX33, AXIN1, TIAL1, CDC16, CCDC136, ANGPTL7, MYH15, IRF4, SLC12A5, CDH13, CHAC1, WDTC1, UBR2, CHIC2, GSK3B, RFX6, SLC39A10, STAT3, STK24, RAB33A, MRPL58, KCTD10, SH2D5, RUSF1, CHUK, ST8SIA3, LDHD, BLTP3B, IPPK, RCBTB1, SIRT1, STRA8, ZFPM2, ATOSB, YWHAH, HLTF, TST, SLC39A8, MLLT1, RAP1GDS1, BEST3, GAL3ST3, ITIH1, VANGL1, FOXP3, LEAP2, PLSCR5, MAP3K8, FGF1, PIP5K1C, PRICKLE2, PSME3, HEPACAM, LRTM2, PHACTR3, RALGAPB, GRIA1, PSMA7, SLC34A2, CIMIP2C, NR1H3, SNU13, COG5, NUP98, ST8SIA5, MED1, PRKCB, AIRIM, PANK2, PIP4P2, TMEM101, GAREM1, RHBDD3, HEG1, LRIT1, DDX59, RGS7BP, SLC39A3, S100A9, SHC1, SORT1, SDC2, CYBRD1, MAML1, SAMD14, NCAPG2, UBE2E1, EMX1, TDP1, PRPSAP1, TNFSF15, AP3S2, SCML4, TRERF1, VMA22, HES4, ZDHHC18, EIF2S1, LUC7L, PAX2, ENPP2, SPATS2L, EME1, CLTA, SLC25A29, TINF2, CBLB, GMFG, RAG2, CDK19, NAGK, F2RL3, GPR75, HCLS1, RCBTB2, ZSWIM4, IKZF3, CATIP, SCLT1, SNTB1, SLC22A7, CGA, AIFM1, WNT3, SCRN3, KLHL15, HS3ST6, TMEM106A, THEMIS, BNC2, PCYOX1, ACOXL, SLC6A4, XPR1, SNX4, RHPN2, NTN4, ANTKMT, MCM7, ULK4, MYCN, C12orf43, FRMD4B, MICU3, KRTCAP3, RNF111, ANK1, SRSF4, GPR87, RAVER1, TLE2, CFLAR, SLC7A3, EVI5L, ALDH7A1, IFT56, GFOD1, STEAP4, LIMD1, PPP3CC, CYP2S1, CDIN1, MED15, SLC35E3, GRK3, PLET1, SLIT1, USP3, ATP5F1D, BEND3, BAG1, TP53BP2, PFKFB4, COL11A2, HECTD2, SIAH1, NAALADL1, SLC39A13, KBTBD12, IL34, MRPL12, ADORA1, SMCO1, GH1, PCMT1, SLC12A7, SLC12A9, SLC25A38, ALDH6A1, DLGAP5, ZFAND2B, TCF15, G6PD, KIAA1217, PTPRC, LUM, EPS15, TET2, KCNK5, DENND5A, CIBAR2, GLB1L2, FAM167A, DUSP6, MRPL19, UNC13A, HOMER3, OIP5, TBKBP1, TMEM243, GNAO1, PGAP6, FYRD1, TBC1D25, PPFIA4, SLC30A6, STK38L, NCOA4, RBM8A, LDLRAP1, PRICKLE3, ASPA, CAVIN4, ZNF484, FAM229B, SPDL1, TIMM8A, SYT9, KCNJ14, SLC7A1, PIGO, ABHD2, PHF1, GLTPD2, TALDO1, ZUP1, SPTLC3, GREM1, TENT5A, IGSF8, GPR3, SYNJ1, SPATA2, COL17A1, CCDC82, RPS6KB1, GOLM1, ZDHHC3, FYTTD1, COLGALT1, ARHGEF7, CHRNA4, PLEKHH2, TIFAB, ANXA9, DCLRE1C, TOGARAM1, C5orf24, ITPRIP, LCOR, GLOD5, ZNF565, TNKS2, IQSEC2, GPALPP1, RFC2, HDAC3, SLC2A13, MADD, GRAMD1C, ICAM1, EIF4E, FOXK1, MDH2, DDX18, FRK, SHTN1, TRAF3IP3, MBD1, RCC2, DDIT3, RNF216, MAN1C1, ADTRP, C1QTNF2, RTCB, SIN3A, CDADC1, DCK, CCSER2, ITGB4, ELOF1, TSHR, CORO1A, WDR47, MEF2D, ITGAX, NCAM1, RAB31, NFE2L1, PDLIM7, ITPR3, ELMO2, CA2, AMOTL1, MLXIP, ERBIN, ESCO2, GDAP1L1, DDX47, DDX6, TNRC6C, GRIN3A, SPDYC, MORF4L2, TLCD3A, VPS53, CNOT6, HRH2, CLOCK, FKBP10, SAMD12, TAGLN3, SIDT1, SMPX, MOK, TPD52L2, C6orf89, PDK2, TINAG, GID8, SNX2, SACS, ARSA, TBR1, USP13, ASXL1, COQ10A, DNAJC10, GOLT1A, PBXIP1, BCLAF3, DUSP26, TBC1D8, TEDC2, MPV17L2, GTPBP8, PHETA2, IRF8, ILRUN, BCAP31, ATP6V0B, LOXL4, TMED7, ADAT1, FUT4, FGD5, SENP5, RALGPS1, PLEKHD1, MED16, SPOCK2, CRACR2A, AIMP1, STOX2, RIPOR1, GPN1, CDC45, SLC6A11, TMEM53, TMEM150A, IKBKG, B4GALT6, NRIP3, EFNA5, RNF121, ANKRD44, TTC36, WDR7, OAS2, CYB5A, MET, CTNND2, SPSB3, MUTYH, FBXO22, TRAK1, PSCA, MSRB1, GCKR, NME7, RIMKLB, NCAPH, HMBS, ARHGAP31, NAA60, DCP1B, CIRBP, KDM1A, SON, CDC37, RABGAP1L, CD247, GJC2, PHC3, RASGRP2, DPM2, BEND7, MCAT, TRIM7, MRAS, LGR4, PLA2G6, ZFTA, NUP214, KCNJ8, CXXC1, SMTNL2, HHLA2, ONECUT1, LAMP2, KLF15, OPHN1, PRRC1, KCNJ5, MBNL1, PKMYT1, SNX6, CMTR2, TRIM2, KLK10, SAAL1, SLC26A9, NIPAL2, TMC6, SLC29A1, SPOUT1, HTRA2, WDR13, HIBADH, C3orf70, MMP17, AAGAB, JAKMIP1, SLC35D4, GNAS, RBFA, AQP3, FAM222B, ZIC5, EMC7, FBXO21, SLC67A1, FNDC4, ZEB2, GFUS, SMC1A, SECISBP2L, BPNT1, AGR2, ATP2B4, GAN, SLC25A34, ACADSB, THG1L, ZNF335, HERPUD2, FAXDC2, RNF38, SLC10A3, IFIT2, GOLGA7B, FLNC, CDCA5, PLCXD3, ASTN1, GALNT1, LRP6, WNT7A, PGAP3, LTBP1, ABCC6, AMMECR1, SUSD2, DHCR24, TICAM1, CCDC81, STARD4, MYOF, SIDT2, SYNE3, FUNDC1, ANO8, NUBP1, GPX3, PLXNA1, AVPR1A
